Paper: PMC13682403
Source: Rummagene, which extracts columns of genes from supplementary tables. Genes are given as human symbols even where the study used another organism, and not in the table's order.

Column: v1.xml-Table_1-id
Genes (112): MDK, ZNHIT2, STAC2, CDKN3, GINS1, MYBL2, AEN, ZNF485, MACROD1, PLA2G10, DCXR, POLA2, GGN, SLC25A5, MRPS12, ELOF1, NME1, ASF1B, RRP9, CENPM, TUT1, INCENP, CDCA4, SAAL1, ESRRA, PHB1, TIMM17B, EXO1, LAGE3, SNRPD2, BIRC5, CHEK2, FEV, ENDOG, GRWD1, DDB2, CLDN3, MRPL12, PRRX2, TEKT4, HMGA1, NPW, RASL10B, ANP32D, SAC3D1, TACC3, SPC24, FEN1, DNASE1L2, THOC3, SNRPD1, CHAF1A, TWIST1, CMBL, SLC33A2, SNRPF, PAGE5, RRS1, TERT, POLD2, EIF4EBP1, ZNF121, UBE2S, KCNJ6, BANF1, E2F1, RUVBL1, SLC39A3, DTNBP1, TK1, TSSC4, SART1, CDCA5, MRPL23, ZNF768, POLR3K, KIRREL2, TOMM40, FBXO46, TCF15, POLR3D, NPM3, LSM4, STIP1, C19orf53, TIMM10, ALG3, WDR74, NTHL1, SNRPE, RPS21, RNF113B, DLL3, RAD51C, MRPL11, POLR2H, SNRPB, RFC4, NME4, PPP1R14B, KCNJ14, FBL, IRAK1, CDT1, RNASEH2A, MYOZ3, EXOSC5, MRPS23, PARD6B, LY6E, RPS13, CCDC86
